Gene lists read by software from the paper's tables and supplementary files (Rummagene). Names were converted to human gene symbols, whatever the organism studied; row order is not kept.

Genes (5): EGFR, FBLN2, FBLN5, MMP9, TIMP1
Column: ott-9-5883.nxml--Protein_name
Caption: TIMP1, MMP9, fibulin-2 and -5 were selected for Western blot validation. As shown in **Table 2**  Quantitative value of candidate biomarkers by iTRAQ and Western blot quantitation methodsEGFRTIMP1MMP9FBLN5FBLN2

Paper: PMC5045242
